Paper: PMC9194946
Source: Rummagene, which extracts columns of genes from supplementary tables. Genes are given as human symbols even where the study used another organism, and not in the table's order.

Column: RA-012-D2RA02845J.nxml--Formulation_code
Caption: from 0.25% w/v to 0.75% w/v and characterized for particle size and % EE (**Table 1**)  Composition, particle size, zeta potential and encapsulation efficiency of SLNsaF1F2F3F4F5F6F7F8F9
Genes (7): ATP5PF, F2, F3, F5, F7, F8, F9
